Source: Rummagene, which extracts columns of genes from supplementary tables. Genes are given as human symbols even where the study used another organism, and not in the table's order.

Genes (6): CCND3, GCLM, JUNB, NQO1, SAP30, VIM
Column: 44319_2025_651_MOESM1_ESM.pdf-6-EGLN3

Genes (20): AIFM1, BCL3, CASP10, CCND3, EGLN3, FTH1, GADD45B, GCLM, IDH1, JUNB, KLF10, KMT2E, LAMTOR2, NFIX, NQO1, SAP30, SOD1, TGFA, USP28, VIM
Column: 44319_2025_651_MOESM1_ESM.pdf-14-Unnamed_0

Genes (1407): A4GALT, ABCA2, ABCB6, ABHD12B, ABL1, ABLIM3, ACADVL, ACAP1, ACOT4, ADAM12, ADARB1, ADCY5, ADD3, ADGRL1, ADGRL3, ADM, ADM2, ADORA2B, ADPRHL1, ADSS1, AFAP1L1, AGAP1, AGPAT5, AGRN, AGTPBP1, AGTR1, AHNAK, AHNAK2, AHR, AIF1L, AJM1, AJUBA, AK2, AK4, AKAP12, ALDH18A1, ALDOA, ALDOC, ALKAL2, ALKBH5, ALOX12B, ALOXE3, ALPI, ALPK3, ALPP, ALS2CL, AMIGO2, AMZ1, ANG, ANGPTL4, ANKH, ANKRD12, ANKRD37, ANKRD9, ANKZF1, ANO3, ANO6, ANO7, ANXA8, ANXA8L1, ANXA9, APAF1, APCDD1, APLN, APLP1, APOLD1, ARC, AREG, ARFGEF3, ARHGAP22, ARHGAP4, ARHGAP45, ARHGEF37, ARHGEF4, ARHGEF6, ARHGEF7, ARID3A, ARID5A, ARK2C, ARL10, ARL4C, ARL6, ARLN, ARRDC3, ARSJ, ARTN, ASB2, ASL, ASPH, ATF3, ATG9A, ATG9B, ATP1B1, ATP2B1, ATP2C1, ATP6V0A4, ATP7A, ATP8B3, ATRN, ATXN1, AUTS2, AVPR2, AZI2, B3GNT4, B3GNT5, B4GALNT4, BACH1, BAIAP3, BANK1, BARX1, BBX, BCAN, BCKDK, BCL2L2-PABPN1, BCL3, BCORL1, BGN, BHLHE40, BHLHE41, BICC1, BICDL1, BIK, BIRC3, BMAL1, BMPER, BNIP3, BNIP3L, BOC, BOK, BPNT2, BRK1, BRSK2, BRWD3, BSG, BTAF1, BTG1, BZW1, C11orf24, C11orf86, C11orf96, C14orf132, C16orf89, C1GALT1, C1QL1, C1orf116, C2CD4B, C2orf72, C3orf70, C6orf132, C6orf141, C8orf58, CA12, CA5B, CA9, CABIN1, CABP7, CACHD1, CACNA1G, CACNA1H, CACNA1I, CACNB3, CACNB4, CADM4, CALB1, CALHM6, CAMK1D, CAMK2N1, CAMK4, CAMKV, CANX, CAPN12, CARHSP1, CARS1, CASKIN1, CAV1, CCDC107, CCDC184, CCDC47, CCDC80, CCL28, CCN4, CCN5, CCNE2, CCNG2, CCNI, CCNP, CCSAP, CD109, CD44, CD53, CDA, CDCA7L, CDCP1, CDH1, CDK18, CDK19, CDK2AP1, CDK2AP2, CDKN1A, CDKN1C, CDKN2D, CDT1, CELF2, CEP250, CEP85L, CERS1, CFAP119, CFAP20DC, CFAP251, CFAP410, CFAP44, CFAP46, CFAP96, CFD, CFDP1, CHAC1, CHRD, CHRM4, CHRNA4, CHRNB1, CHST11, CHSY1, CIART, CIC, CITED2, CKB, CLDN1, CLDN14, CLDN3, CLIC3, CLIP3, CLK1, CLK3, CLMB, CLMN, CLSTN1, CLTCL1, CNIH2, CNOT8, CNPY3, CNTNAP1, COL15A1, COL27A1, COL4A2, COL4A4, COL4A5, COL5A1, COL6A1, COL6A2, COL7A1, COL8A1, COX6B2, COXFA4L2, COXFA4L3, CP, CPA4, CPED1, CPOX, CRABP2, CREB3L1, CREG2, CRKL, CRTAC1, CRYBG3, CSNK1E, CSPG5, CSRNP1, CSRP2, CTDP1, CTDSP1, CTSF, CXCL1, CXCL16, CXCL8, CXCR4, CYGB, CYP1A1, CYP2J2, DACT3, DAPK1, DARS1, DCBLD2, DCHS1, DCHS2, DCLK1, DCN, DDHD2, DDIT3, DDIT4, DDN, DDR1, DDR2, DDT, DDX41, DDX50, DEGS2, DENND1C, DENND5A, DHRS13, DHX32, DHX40, DIPK2A, DISC1, DKK1, DKK3, DLK2, DLX4, DMBT1, DMBX1, DMRTA1, DNAH11, DNAJB2, DNAJC25, DNM2, DNPEP, DOCK2, DOCK7, DOK3, DOK5, DOT1L, DPCD, DPP4, DPT, DPY19L2, DPYSL2, DPYSL3, DPYSL5, DUOX2, DUOXA2, DUSP4, DUSP5, DUSP7, DUSP9, DYNC1H1, DYNC2I1, DYNLT3, DYRK1B, E2F7, EBI3, EDEM1, EDN1, EDN2, EEF1A2, EEF1AKMT3, EEF2, EEF2K, EFEMP2, EFNA1, EFNA3, EGFR, EGLN1, EGLN3, EGR1, EHBP1L1, EHD2, EIF4B, EIF4H, ELANE, ELL2, ELOVL2, ENDOG, ENO1, ENO2, ENOSF1, ENOX1, ENTPD2, EPHA3, EPHA4, EPHB2, EPHB3, EPHB6, EPHX4, EPOP, EPOR, EPS8L1, EPS8L2, ERMP1, ERO1A, ERRFI1, ESPN, ESRP2, ESYT2, ETNK2, ETS1, EVA1B, EVC2, EXOC3L1, EXT1, EYA1, EYA2, F12, F2R, F2RL1, F3, FA2H, FAHD1, FAM110C, FAM117B, FAM120AOS, FAM131C, FAM13A, FAM162A, FAM168A, FAM216A, FAM234B, FANK1, FAT1, FBL, FBLN2, FBN1, FBXL14, FBXL16, FBXO41, FBXO42, FEM1C, FGD5, FGF11, FGFBP3, FGFR1, FGFRL1, FHL1, FIBCD1, FKBP8, FLNB, FLNC, FMN1, FMNL2, FN1, FNBP1, FNDC10, FNDC11, FNDC3B, FNIP2, FOLR1, FOSL1, FOSL2, FOXD1, FOXH1, FOXN3, FOXO3, FOXO6, FRMD3, FRYL, FSCN1, FSCN2, FSIP2, FTH1, FTSJ1, FZD1, FZD7, FZD8, FZD9, GAD1, GADD45B, GAL3ST1, GALE, GALNS, GALNT13, GALNT16, GALNT18, GAPDH, GAS2L2, GATA6, GATM, GBE1, GCOM1, GDF15, GEMIN7, GGA2, GJB2, GJB3, GJC2, GLG1, GLRX, GLS, GLTP, GNG4, GNRH1, GOLGA8A, GPI, GPNMB, GPR137B, GPR146, GPR153, GPR155, GPR160, GPR37L1, GPRC5A, GPRC5C, GPRIN2, GPT2, GPX3, GRAMD4, GRB10, GRIK2, GRK1, GRM1, GRM4, GRPEL1, GRSF1, GSN, GTF2IRD2B, GUK1, GXYLT2, GYS1, GZMM, H1-0, H1-2, H2AC11, H2AC25, H2BC5, H4C8, H6PD, HAGH, HAS2, HAUS6, HBA1, HCN2, HCN3, HDAC3, HDHD5, HELZ, HERC3, HES4, HES7, HEY1, HIC1, HILPDA, HIVEP2, HK1, HK2, HLA-A, HLA-B, HLA-C, HLA-DQB1, HMGCL, HOMER1, HOMER2, HOOK2, HOXA13, HOXA4, HOXC10, HOXD11, HPCAL1, HR, HRH1, HS2ST1, HS3ST3B1, HSF4, HSPA4L, HSPG2, HYAL3, IARS2, ICAM1, IDH2, IER3, IFFO2, IFT70A, IGBP1, IGFBP1, IGFBP2, IGFBP3, IGFBP4, IGFBP5, IGFBP6, IGFL1, IGIP, IGSF3, IKBIP, IL11, IL12B, IL1A, IL1RAP, IL2RG, IL32, IMP3, INAFM2, ING2, INHA, INHBE, INKA1, INPP4B, INSIG1, INSIG2, INSYN2B, INTS13, IPMK, IQANK1, IRAK2, IRF7, IRS2, ISG20, ISM2, ITGA2, ITGA2B, ITGA5, ITGA7, ITGB1, ITGB3, ITGB4, ITGB8, IZUMO4, JAG2, JARID2, JMJD6, JMY, JUN, JUNB, KAT6B, KBTBD11, KCNIP2, KCNJ2, KCNJ6, KCNK1, KCNK15, KCNK2, KCNK3, KCNK6, KCNMB4, KCNN1, KCNQ1, KCNT1, KCTD11, KCTD16, KDELR3, KDM2A, KDM2B, KDM3A, KDM4B, KDM4C, KDM5B, KDM6B, KDM7A, KDSR, KIAA0753, KIAA1191, KIAA1549L, KIAA1958, KIAA2013, KIFC2, KISS1R, KIT, KIZ, KLC3, KLF10, KLF2, KLF5, KLHL35, KMT2C, KMT2E, KRABD3, KREMEN2, KRT16, KRT17, L1CAM, LAMB3, LANCL3, LCN12, LDHA, LGALS1, LGALS8, LGI3, LGR5, LHFPL6, LHX6, LIF, LIMCH1, LINGO2, LMBRD2, LMLN, LMNTD2, LNPK, LOC112694756, LONP1, LONRF1, LOX, LOXL2, LPAR1, LPAR5, LPCAT1, LPCAT2, LRAT, LRATD2, LRMDA, LRP1, LRRC26, LRRC3, LRRC32, LRRC75A, LRRFIP1, LSM12, LTBP2, LUM, LYPD1, LYPD3, LZTS2, LZTS3, MAB21L3, MAFB, MAFF, MAFK, MAL2, MALL, MAN1A1, MANBA, MAP1LC3B, MAP2K1, MAP3K1, MAP3K15, MAP3K9, MAP6D1, MAPK13, MAPK7, MAPT, MARCHF9, MARCKSL1, MASP1, MAST1, MAST4, MATK, MB, MBP, MCRIP2, MEAK7, MEF2A, MEGF6, MEGF8, MEIS2, METRNL, METTL23, METTL26, MEX3A, MFNG, MGAT5, MICALL2, MIDEAS, MIF, MIMS1, MISP3, MKNK2, MKX, MLH3, MLLT3, MME, MMP17, MMP2, MMP24, MMP24OS, MN1, MNMIP1, MNT, MNX1, MOB3A, MOXD1, MPI, MPP2, MRAP2, MRGBP, MRPL17, MRPS6, MSANTD3, MST1R, MT1X, MTFP1, MTR, MTUS1, MUC1, MXI1, MXRA7, MYADM, MYBPC3, MYC, MYCL, MYCT1, MYH9, MYLIP, MYO16, MYO1B, MYRF, MYZAP, N4BP3, NAALADL2, NAB2, NACAD, NADSYN1, NAGS, NAMPT, NATD1, NAV1, NBAS, NCCRP1, NCKIPSD, NCOR2, NDNF, NDRG1, NEBL, NEDD4L, NEK6, NELL2, NEU4, NEURL1B, NFATC1, NFE2L1, NFIL3, NFIX, NFKB2, NFKBIZ, NGEF, NGLY1, NHS, NIBAN2, NID1, NID2, NIM1K, NKD2, NKX2-1, NLGN2, NMB, NOD2, NOG, NOL3, NOP53, NOS3, NOTCH1, NOTCH3, NOTUM, NPAS1, NPAS2, NPEPPS, NPHP4, NPPB, NR1D1, NREP, NRIP3, NT5E, NTN4, NTRK2, NUDT18, NXPH3, NXPH4, NYAP1, OBSL1, OLFML2A, OLR1, OPN1SW, OPTN, ORAI3, OSBPL10, OSMR, OTOGL, OTUD1, OTULINL, OXSM, P2RY1, P2RY11, P2RY2, P2RY6, P3H2, P4HA1, P4HA2, P4HB, PADI1, PADI3, PAG1, PAICS, PAM, PAPSS2, PAQR5, PAQR7, PARM1, PARP8, PCDH1, PCDH7, PCED1B, PCK1, PCOLCE2, PCSK6, PDE2A, PDE4C, PDE8A, PDGFB, PDGFC, PDIA3, PDIA6, PDK1, PDK3, PDLIM1, PDLIM4, PDXP, PDZD2, PDZD4, PDZD7, PEDS1, PER1, PERM1, PEX11A, PFKFB3, PFKFB4, PFKL, PFKP, PGAM1, PGF, PGK1, PGM1, PGPEP1, PHF10, PHF21A, PHLDA1, PHLDA2, PHLPP1, PIAS2, PICALM, PID1, PIEZO1, PIGA, PIK3C3, PIK3IP1, PIM2, PIP5KL1, PITPNM3, PIWIL2, PKD1, PKIB, PKM, PKP1, PKP2, PLA2G4D, PLAAT1, PLAAT3, PLAGL1, PLAT, PLAU, PLAUR, PLB1, PLEKHA1, PLEKHA8, PLEKHG1, PLEKHH1, PLIN2, PLOD1, PLOD2, PLPPR3, PLXNA3, PLXNB3, PLXND1, PMEPA1, PNCK, PNMA2, PNMT, PNPLA7, POFUT4, POPDC1, PORCN, POU5F1, PPAN, PPDPFL, PPFIA3, PPFIA4, PPIL3, PPL, PPM1E, PPME1, PPP1R13L, PPP1R14C, PPP1R16A, PPP1R3B, PPP1R3C, PPP1R3E, PPP1R3G, PPP2R2C, PPP2R3A, PPP2R5B, PRADC1, PRAG1, PRDM1, PRDX2, PRELID2, PREP, PRKAA2, PRKAG2, PRKCA, PRKCG, PROSER2, PRR15, PRR7, PRSS12, PRSS53, PRSS56, PRSS8, PRTG, PRTN3, PSD3, PSD4, PTGFR, PTGFRN, PTGS1, PTGS2, PTK6, PTP4A3, PTPN14, PTPRB, PTPRD, PTPRE, PTPRF, PTPRH, PTPRM, PTPRN, PTPRO, PTPRR, PTPRS, PTPRU, PTTG1IP, PTX3, PXDN, PYGL, QSOX1, RAB11FIP5, RAB17, RAB20, RAB3A, RAB3IP, RAB40C, RAB6A, RAB6B, RAB8B, RALGAPA2, RALGDS, RAP1GAP, RAP2A, RAP2B, RARA, RARRES2, RASAL1, RASD2, RASEF, RASGRP1, RASGRP3, RASSF2, RASSF7, RBBP8NL, RBPJ, RCOR1, RCOR2, REEP1, RELT, REPS2, RERG, RETREG2, RFX2, RHBDL1, RHOB, RHOF, RHOQ, RHOU, RHPN2, RIMKLA, RIOK3, RIPK4, RLF, RNASET2, RNF113A, RNF122, RNF125, RNF187, RNF208, RNF212, RNF215, RNF217, RNF223, RNF227, RNF24, RNMT, RORA, RRAGA, RRAGD, RREB1, RSBN1, RSPH3, RTL8C, RUNDC1, RUNDC3B, RUNX1, RUNX2, RUNX3, RYBP, RYR1, S100A10, S1PR2, S1PR4, SACK1F, SAMD10, SAMD4A, SAMTOR, SAP30, SATB2, SAV1, SCARB1, SCD, SCD5, SCEL, SCG2, SDC4, SDK1, SEC14L2, SEC14L4, SEC14L5, SEC31B, SEC61G, SEMA3C, SEMA3D, SEMA4B, SEMA5B, SEMA6A, SEMA7A, SEPTIN3, SERGEF, SERPINB7, SERPINE1, SERPINE2, SERPING1, SERPINI1, SERTAD2, SESN1, SETBP1, SFMBT2, SFRP2, SFXN3, SGSM2, SH2B2, SH3BGRL3, SH3BP2, SH3BP4, SH3GL1, SHANK3, SHB, SHC2, SHROOM2, SIAH2, SLC11A1, SLC12A2, SLC16A1, SLC16A3, SLC16A9, SLC17A7, SLC1A1, SLC22A23, SLC25A36, SLC25A37, SLC25A4, SLC26A6, SLC27A3, SLC28A1, SLC29A4, SLC2A1, SLC2A3, SLC2A5, SLC35E1, SLC35F3, SLC38A2, SLC39A14, SLC41A1, SLC45A1, SLC45A3, SLC5A3, SLC6A3, SLC6A6, SLC6A8, SLC75A1, SLC7A1, SLC7A7, SLC9A3, SLC9A5, SLCO1A2, SLCO1B1, SLCO1B3, SLCO4A1, SLFN11, SLITRK6, SMAD9, SMAP1, SMAP2, SMARCD3, SMG6, SMIM24, SMOX, SMS, SMYD2, SNAI2, SNAPC3, SNTA1, SNTB1, SNX10, SNX33, SORBS1, SORCS2, SORT1, SOX12, SOX4, SOX9, SP9, SPAG4, SPINT1, SPINT2, SPOCK3, SPRED1, SPRY1, SPRY2, SPTB, SRMS, SRPX, SRR, SRRM3, SSBP3, SSH1, ST3GAL1, ST3GAL6, STAC, STBD1, STC1, STC2, STEAP3, STS, STXBP6, SULF1, SULT4A1, SUSD4, SVEP1, SVIL, SYDE1, SYNE2, SYNGR1, SYNGR3, SYT17, SYT7, SYTL2, TAF9B, TANC2, TBC1D20, TBC1D22A, TBC1D3L, TBC1D8, TBC1D8B, TBC1D9B, TBL2, TC2N, TCAF2, TCAP, TCEA3, TCF19, TCF7L1, TCFL5, TCP11L2, TENM2, TENT4A, TENT5C, TERT, TES, TET2, TFR2, TFRC, TGFA, TGFBI, TGFBR1, TGFBR3L, TGIF2, THAP8, TICRR, TIMP3, TINCR, TIPARP, TK1, TLCD3A, TLE1, TLE6, TLL1, TLR2, TMCC1, TMEM102, TMEM121, TMEM123, TMEM134, TMEM145, TMEM154, TMEM158, TMEM200B, TMEM248, TMEM255B, TMEM45A, TMEM45B, TMEM47, TMEM65, TMEM74B, TMPRSS3, TMSB10, TMTC2, TNC, TNFRSF10D, TNFRSF11A, TNFRSF1B, TNFSF11, TNFSF15, TNIK, TNIP1, TNNT1, TNS4, TNXB, TP63, TPBG, TPBGL, TPI1, TRAF5, TRIB2, TRIB3, TRIM36, TRIM62, TRIO, TRIT1, TRPA1, TRPT1, TRPV4, TSLP, TSPAN5, TSR1, TTC3, TTC9, TTYH3, TUBA4A, TUBB2B, TUBB4A, TWIST2, TXNDC17, UAP1, UAP1L1, UBASH3B, UBE2O, UBE2QL1, UCN2, UGCG, UGP2, ULK1, UNC119, UNC5B, UPK1A, UPRT, USP28, VASH1, VCAN, VDAC1, VEGFA, VEGFC, VGF, VIM, VIP, VKORC1, VLDLR, VPS37D, VWA1, WDR26, WDR45B, WDR54, WDR86, WDR90, WFDC3, WFIKKN1, WIPF2, WNT1, WSB1, XDH, XPNPEP1, YEATS2, YOD1, YPEL2, YPEL5, ZBTB1, ZBTB12, ZBTB25, ZBTB4, ZC3HAV1L, ZCCHC2, ZDBF2, ZDHHC9, ZER1, ZFHX3, ZFP36L1, ZFP82, ZFPM1, ZFYVE28, ZFYVE9, ZMIZ1, ZMIZ2, ZMYND8, ZNF160, ZNF250, ZNF292, ZNF331, ZNF33A, ZNF385A, ZNF395, ZNF503, ZNF581, ZNF592, ZNF654, ZNF84, ZNF860, ZNRF1, ZSWIM4, ZSWIM5
Column: 44319_2025_651_MOESM3_ESM.xlsx-Hpx_Cntrl_Up-ensembl_gene_id

Genes (1409): A4GALT, ABCA2, ABCB6, ABHD12B, ABL1, ABLIM3, ACADVL, ACAP1, ACOT4, ADAM12, ADARB1, ADCY5, ADD3, ADGRL1, ADGRL3, ADM, ADM2, ADORA2B, ADPRHL1, ADSS1, AFAP1L1, AGAP1, AGPAT5, AGRN, AGTPBP1, AGTR1, AHNAK, AHNAK2, AHR, AIF1L, AJM1, AJUBA, AK2, AK4, AKAP12, ALDH18A1, ALDOA, ALDOC, ALKAL2, ALKBH5, ALOX12B, ALOXE3, ALPI, ALPK3, ALPP, ALS2CL, AMIGO2, AMZ1, ANG, ANGPTL4, ANKH, ANKRD12, ANKRD37, ANKRD9, ANKZF1, ANO3, ANO6, ANO7, ANXA8, ANXA8L1, ANXA9, APAF1, APCDD1, APLN, APLP1, APOLD1, ARC, AREG, ARFGEF3, ARHGAP22, ARHGAP4, ARHGAP45, ARHGEF37, ARHGEF4, ARHGEF6, ARHGEF7, ARID3A, ARID5A, ARK2C, ARL10, ARL4C, ARL6, ARLN, ARRDC3, ARSJ, ARTN, ASB2, ASL, ASPH, ATF3, ATG9A, ATG9B, ATP1B1, ATP2B1, ATP2C1, ATP6V0A4, ATP7A, ATP8B3, ATRN, ATXN1, AUTS2, AVPR2, AZI2, B3GNT4, B3GNT5, B4GALNT4, BACH1, BAIAP3, BANK1, BARX1, BBX, BCAN, BCKDK, BCL2L2-PABPN1, BCL3, BCORL1, BGN, BHLHE40, BHLHE41, BICC1, BICDL1, BIK, BIRC3, BMAL1, BMPER, BNIP3, BNIP3L, BOC, BOK, BPNT2, BRK1, BRSK2, BRWD3, BSG, BTAF1, BTG1, BZW1, C11orf24, C11orf86, C11orf96, C14orf132, C16orf89, C1GALT1, C1QL1, C1orf116, C2CD4B, C2orf72, C3orf70, C6orf132, C6orf141, C8orf58, CA12, CA5B, CA9, CABIN1, CABP7, CACHD1, CACNA1G, CACNA1H, CACNA1I, CACNB3, CACNB4, CADM4, CALB1, CALHM6, CAMK1D, CAMK2N1, CAMK4, CAMKV, CANX, CAPN12, CARHSP1, CARS1, CASKIN1, CAST, CAV1, CCDC107, CCDC184, CCDC47, CCDC80, CCL28, CCN4, CCN5, CCNE2, CCNG2, CCNI, CCNP, CCSAP, CD109, CD44, CD53, CDA, CDCA7L, CDCP1, CDH1, CDK18, CDK19, CDK2AP1, CDK2AP2, CDKN1A, CDKN1C, CDKN2D, CDT1, CELF2, CEP250, CEP85L, CERS1, CFAP119, CFAP20DC, CFAP251, CFAP410, CFAP44, CFAP46, CFAP96, CFD, CFDP1, CHAC1, CHRD, CHRM4, CHRNA4, CHRNB1, CHST11, CHSY1, CIART, CIC, CITED2, CKB, CLDN1, CLDN14, CLDN3, CLIC3, CLIP3, CLK1, CLK3, CLMB, CLMN, CLSTN1, CLTCL1, CNIH2, CNOT8, CNPY3, CNTNAP1, COL15A1, COL27A1, COL4A2, COL4A4, COL4A5, COL5A1, COL6A1, COL6A2, COL7A1, COL8A1, COX6B2, COXFA4L2, COXFA4L3, CP, CPA4, CPED1, CPOX, CRABP2, CREB3L1, CREG2, CRKL, CRTAC1, CRYBG3, CSNK1E, CSPG5, CSRNP1, CSRP2, CTDP1, CTDSP1, CTSF, CXCL1, CXCL16, CXCL8, CXCR4, CYGB, CYP1A1, CYP2J2, DACT3, DAPK1, DARS1, DCBLD2, DCHS1, DCHS2, DCLK1, DCN, DDHD2, DDIT3, DDIT4, DDN, DDR1, DDR2, DDT, DDX41, DDX50, DEGS2, DENND1C, DENND5A, DHRS13, DHX32, DHX40, DIPK2A, DISC1, DKK1, DKK3, DLK2, DLX4, DMBT1, DMBX1, DMRTA1, DNAH11, DNAJB2, DNAJC25, DNM2, DNPEP, DOCK2, DOCK7, DOK3, DOK5, DOT1L, DPCD, DPP4, DPT, DPY19L2, DPYSL2, DPYSL3, DPYSL5, DUOX2, DUOXA2, DUSP4, DUSP5, DUSP7, DUSP9, DYNC1H1, DYNC2I1, DYNLT3, DYRK1B, E2F7, EBI3, EDEM1, EDN1, EDN2, EEF1A2, EEF1AKMT3, EEF2, EEF2K, EFEMP2, EFNA1, EFNA3, EGFR, EGLN1, EGLN3, EGR1, EHBP1L1, EHD2, EIF4B, EIF4H, ELANE, ELL2, ELOVL2, ENDOG, ENO1, ENO2, ENOSF1, ENOX1, ENTPD2, EPHA3, EPHA4, EPHB2, EPHB3, EPHB6, EPHX4, EPOP, EPOR, EPS8L1, EPS8L2, ERMP1, ERO1A, ERRFI1, ESPN, ESRP2, ESYT2, ETNK2, ETS1, EVA1B, EVC2, EXOC3L1, EXT1, EYA1, EYA2, F12, F2R, F2RL1, F3, FA2H, FAHD1, FAM110C, FAM117B, FAM120AOS, FAM131C, FAM13A, FAM162A, FAM168A, FAM216A, FAM234B, FANK1, FAT1, FBL, FBLN2, FBN1, FBXL14, FBXL16, FBXO41, FBXO42, FEM1C, FGD5, FGF11, FGFBP3, FGFR1, FGFRL1, FHL1, FIBCD1, FKBP8, FLNB, FLNC, FMN1, FMNL2, FN1, FNBP1, FNDC10, FNDC11, FNDC3B, FNIP2, FOLR1, FOSL1, FOSL2, FOXD1, FOXH1, FOXN3, FOXO3, FOXO6, FRMD3, FRYL, FSCN1, FSCN2, FSIP2, FTH1, FTSJ1, FZD1, FZD7, FZD8, FZD9, GAD1, GADD45B, GAL3ST1, GALE, GALNS, GALNT13, GALNT16, GALNT18, GAPDH, GAS2L2, GATA6, GATM, GBE1, GCOM1, GDF15, GEMIN7, GGA2, GJB2, GJB3, GJC2, GLG1, GLRX, GLS, GLTP, GNG4, GNRH1, GOLGA8A, GPI, GPNMB, GPR137B, GPR146, GPR153, GPR155, GPR160, GPR37L1, GPRC5A, GPRC5C, GPRIN2, GPT2, GPX3, GRAMD4, GRB10, GRIK2, GRK1, GRM1, GRM4, GRPEL1, GRSF1, GSN, GTF2IRD2B, GUK1, GXYLT2, GYS1, GZMM, H1-0, H1-2, H2AC11, H2AC25, H2BC5, H4C8, H6PD, HAGH, HAS2, HAUS6, HBA1, HCN2, HCN3, HDAC3, HDHD5, HELZ, HERC3, HES4, HES7, HEY1, HFE, HIC1, HILPDA, HIVEP2, HK1, HK2, HLA-A, HLA-B, HLA-C, HLA-DQB1, HMGCL, HOMER1, HOMER2, HOOK2, HOXA13, HOXA4, HOXC10, HOXD11, HPCAL1, HR, HRH1, HS2ST1, HS3ST3B1, HSF4, HSPA4L, HSPG2, HYAL3, IARS2, ICAM1, IDH2, IER3, IFFO2, IFT70A, IGBP1, IGFBP1, IGFBP2, IGFBP3, IGFBP4, IGFBP5, IGFBP6, IGFL1, IGIP, IGSF3, IKBIP, IL11, IL12B, IL1A, IL1RAP, IL2RG, IL32, IMP3, INAFM2, ING2, INHA, INHBE, INKA1, INPP4B, INSIG1, INSIG2, INSYN2B, INTS13, IPMK, IQANK1, IRAK2, IRF7, IRS2, ISG20, ISM2, ITGA2, ITGA2B, ITGA5, ITGA7, ITGB1, ITGB3, ITGB4, ITGB8, IZUMO4, JAG2, JARID2, JMJD6, JMY, JUN, JUNB, KAT6B, KBTBD11, KCNIP2, KCNJ2, KCNJ6, KCNK1, KCNK15, KCNK2, KCNK3, KCNK6, KCNMB4, KCNN1, KCNQ1, KCNT1, KCTD11, KCTD16, KDELR3, KDM2A, KDM2B, KDM3A, KDM4B, KDM4C, KDM5B, KDM6B, KDM7A, KDSR, KIAA0753, KIAA1191, KIAA1549L, KIAA1958, KIAA2013, KIFC2, KISS1R, KIT, KIZ, KLC3, KLF10, KLF2, KLF5, KLHL35, KMT2C, KMT2E, KRABD3, KREMEN2, KRT16, KRT17, L1CAM, LAMB3, LANCL3, LCN12, LDHA, LGALS1, LGALS8, LGI3, LGR5, LHFPL6, LHX6, LIF, LIMCH1, LINGO2, LMBRD2, LMLN, LMNTD2, LNPK, LONP1, LONRF1, LOX, LOXL2, LPAR1, LPAR5, LPCAT1, LPCAT2, LRAT, LRATD2, LRMDA, LRP1, LRRC26, LRRC3, LRRC32, LRRC75A, LRRFIP1, LSM12, LTBP2, LUM, LYPD1, LYPD3, LZTS2, LZTS3, MAB21L3, MAFB, MAFF, MAFK, MAL2, MALL, MAN1A1, MANBA, MAP1LC3B, MAP2K1, MAP3K1, MAP3K15, MAP3K9, MAP6D1, MAPK13, MAPK7, MAPT, MARCHF9, MARCKSL1, MASP1, MAST1, MAST4, MATK, MB, MBP, MCRIP2, MEAK7, MEF2A, MEGF6, MEGF8, MEIS2, METRNL, METTL23, METTL26, MEX3A, MFNG, MGAT5, MICALL2, MIDEAS, MIF, MIMS1, MISP3, MKNK2, MKX, MLH3, MLLT3, MME, MMP17, MMP2, MMP24, MMP24OS, MN1, MNMIP1, MNT, MNX1, MOB3A, MOXD1, MPI, MPP2, MRAP2, MRGBP, MRPL17, MRPS6, MSANTD3, MST1R, MT1X, MTFP1, MTR, MTUS1, MUC1, MXI1, MXRA7, MYADM, MYBPC3, MYC, MYCL, MYCT1, MYH9, MYLIP, MYO16, MYO1B, MYRF, MYZAP, N4BP3, NAALADL2, NAB2, NACAD, NADSYN1, NAGS, NAMPT, NATD1, NAV1, NBAS, NCCRP1, NCKIPSD, NCOR2, NDNF, NDRG1, NEBL, NEDD4L, NEK6, NELL2, NEU4, NEURL1B, NFATC1, NFE2L1, NFIL3, NFIX, NFKB2, NFKBIZ, NGEF, NGLY1, NHS, NIBAN2, NID1, NID2, NIM1K, NKD2, NKX2-1, NLGN2, NMB, NOD2, NOG, NOL3, NOP53, NOS3, NOTCH1, NOTCH3, NOTUM, NPAS1, NPAS2, NPEPPS, NPHP4, NPPB, NR1D1, NREP, NRIP3, NT5E, NTN4, NTRK2, NUDT18, NXPH3, NXPH4, NYAP1, OBSL1, OLFML2A, OLR1, OPN1SW, OPTN, ORAI3, OSBPL10, OSMR, OTOGL, OTUD1, OTULINL, OXSM, P2RY1, P2RY11, P2RY2, P2RY6, P3H2, P4HA1, P4HA2, P4HB, PADI1, PADI3, PAG1, PAICS, PAM, PAPSS2, PAQR5, PAQR7, PARM1, PARP8, PCDH1, PCDH7, PCED1B, PCK1, PCOLCE2, PCSK6, PDE2A, PDE4C, PDE8A, PDGFB, PDGFC, PDIA3, PDIA6, PDK1, PDK3, PDLIM1, PDLIM4, PDXP, PDZD2, PDZD4, PDZD7, PEDS1, PER1, PERM1, PEX11A, PFKFB3, PFKFB4, PFKL, PFKP, PGAM1, PGF, PGK1, PGM1, PGPEP1, PHF10, PHF21A, PHLDA1, PHLDA2, PHLPP1, PIAS2, PICALM, PID1, PIEZO1, PIGA, PIK3C3, PIK3IP1, PIM2, PIP5KL1, PITPNM3, PIWIL2, PKD1, PKIB, PKM, PKP1, PKP2, PLA2G4D, PLAAT1, PLAAT3, PLAGL1, PLAT, PLAU, PLAUR, PLB1, PLEKHA1, PLEKHA8, PLEKHG1, PLEKHH1, PLIN2, PLOD1, PLOD2, PLPPR3, PLXNA3, PLXNB3, PLXND1, PMEPA1, PNCK, PNMA2, PNMT, PNPLA7, POFUT4, POPDC1, PORCN, POU5F1, PPAN, PPDPFL, PPFIA3, PPFIA4, PPIL3, PPL, PPM1E, PPME1, PPP1R13L, PPP1R14C, PPP1R16A, PPP1R3B, PPP1R3C, PPP1R3E, PPP1R3G, PPP2R2C, PPP2R3A, PPP2R5B, PRADC1, PRAG1, PRDM1, PRDX2, PRELID2, PREP, PRKAA2, PRKAG2, PRKCA, PRKCG, PROSER2, PRR15, PRR7, PRSS12, PRSS53, PRSS56, PRSS8, PRTG, PRTN3, PSD3, PSD4, PTGFR, PTGFRN, PTGS1, PTGS2, PTK6, PTP4A3, PTPN14, PTPRB, PTPRD, PTPRE, PTPRF, PTPRH, PTPRM, PTPRN, PTPRO, PTPRR, PTPRS, PTPRU, PTTG1IP, PTX3, PXDN, PYGL, QSOX1, RAB11FIP5, RAB17, RAB20, RAB3A, RAB3IP, RAB40C, RAB6A, RAB6B, RAB8B, RALGAPA2, RALGDS, RAP1GAP, RAP2A, RAP2B, RARA, RARRES2, RASAL1, RASD2, RASEF, RASGRP1, RASGRP3, RASSF2, RASSF7, RBBP8NL, RBPJ, RCOR1, RCOR2, REEP1, RELT, REPS2, RERG, RETREG2, RFX2, RHBDL1, RHOB, RHOF, RHOQ, RHOU, RHPN2, RIMKLA, RIOK3, RIPK4, RLF, RNASET2, RNF113A, RNF122, RNF125, RNF187, RNF208, RNF212, RNF215, RNF217, RNF223, RNF227, RNF24, RNMT, RORA, RRAGA, RRAGD, RREB1, RSBN1, RSPH3, RTL8C, RUNDC1, RUNDC3B, RUNX1, RUNX2, RUNX3, RYBP, RYR1, S100A10, S1PR2, S1PR4, SACK1F, SAMD10, SAMD4A, SAMTOR, SAP30, SATB2, SAV1, SCARB1, SCD, SCD5, SCEL, SCG2, SDC4, SDK1, SEC14L2, SEC14L4, SEC14L5, SEC31B, SEC61G, SEMA3C, SEMA3D, SEMA4B, SEMA5B, SEMA6A, SEMA7A, SEPTIN3, SERGEF, SERPINB7, SERPINE1, SERPINE2, SERPING1, SERPINI1, SERTAD2, SESN1, SETBP1, SFMBT2, SFRP2, SFXN3, SGSM2, SH2B2, SH3BGRL3, SH3BP2, SH3BP4, SH3GL1, SHANK3, SHB, SHC2, SHROOM2, SIAH2, SLC11A1, SLC12A2, SLC16A1, SLC16A3, SLC16A9, SLC17A7, SLC1A1, SLC22A23, SLC25A36, SLC25A37, SLC25A4, SLC26A6, SLC27A3, SLC28A1, SLC29A4, SLC2A1, SLC2A3, SLC2A5, SLC30A4-AS1, SLC35E1, SLC35F3, SLC38A2, SLC39A14, SLC41A1, SLC45A1, SLC45A3, SLC5A3, SLC6A3, SLC6A6, SLC6A8, SLC75A1, SLC7A1, SLC7A7, SLC9A3, SLC9A5, SLCO1A2, SLCO1B1, SLCO1B3, SLCO4A1, SLFN11, SLITRK6, SMAD9, SMAP1, SMAP2, SMARCD3, SMG6, SMIM24, SMOX, SMS, SMYD2, SNAI2, SNAPC3, SNTA1, SNTB1, SNX10, SNX33, SORBS1, SORCS2, SORT1, SOX12, SOX4, SOX9, SP9, SPAG4, SPINT1, SPINT2, SPOCK3, SPRED1, SPRY1, SPRY2, SPTB, SRMS, SRPX, SRR, SRRM3, SSBP3, SSH1, ST3GAL1, ST3GAL6, STAC, STBD1, STC1, STC2, STEAP3, STS, STXBP6, SULF1, SULT4A1, SUSD4, SVEP1, SVIL, SYDE1, SYNE2, SYNGR1, SYNGR3, SYT17, SYT7, SYTL2, TAF9B, TANC2, TBC1D20, TBC1D22A, TBC1D3L, TBC1D8, TBC1D8B, TBC1D9B, TBL2, TC2N, TCAF2, TCAP, TCEA3, TCF19, TCF7L1, TCFL5, TCP11L2, TENM2, TENT4A, TENT5C, TERT, TES, TET2, TFR2, TFRC, TGFA, TGFBI, TGFBR1, TGFBR3L, TGIF2, THAP8, TICRR, TIMP3, TINCR, TIPARP, TK1, TLCD3A, TLE1, TLE6, TLL1, TLR2, TMCC1, TMEM102, TMEM121, TMEM123, TMEM134, TMEM145, TMEM154, TMEM158, TMEM200B, TMEM248, TMEM255B, TMEM45A, TMEM45B, TMEM47, TMEM65, TMEM74B, TMPRSS3, TMSB10, TMTC2, TNC, TNFRSF10D, TNFRSF11A, TNFRSF1B, TNFSF11, TNFSF15, TNIK, TNIP1, TNNT1, TNS4, TNXB, TP63, TPBG, TPBGL, TPI1, TRAF5, TRIB2, TRIB3, TRIM36, TRIM62, TRIO, TRIT1, TRPA1, TRPT1, TRPV4, TSLP, TSPAN5, TSR1, TTC3, TTC9, TTYH3, TUBA4A, TUBB2B, TUBB4A, TWIST2, TXNDC17, UAP1, UAP1L1, UBASH3B, UBE2O, UBE2QL1, UCN2, UGCG, UGP2, ULK1, UNC119, UNC5B, UPK1A, UPRT, USP28, VASH1, VCAN, VDAC1, VEGFA, VEGFC, VGF, VIM, VIP, VKORC1, VLDLR, VPS37D, VWA1, WDR26, WDR45B, WDR54, WDR86, WDR90, WFDC3, WFIKKN1, WIPF2, WNT1, WSB1, XDH, XPNPEP1, YEATS2, YOD1, YPEL2, YPEL5, ZBTB1, ZBTB12, ZBTB25, ZBTB4, ZC3HAV1L, ZCCHC2, ZDBF2, ZDHHC9, ZER1, ZFHX3, ZFP36L1, ZFP82, ZFPM1, ZFYVE28, ZFYVE9, ZMIZ1, ZMIZ2, ZMYND8, ZNF160, ZNF250, ZNF292, ZNF331, ZNF33A, ZNF385A, ZNF395, ZNF503, ZNF581, ZNF592, ZNF654, ZNF84, ZNF860, ZNRF1, ZSWIM4, ZSWIM5
Column: 44319_2025_651_MOESM3_ESM.xlsx-Hpx_Cntrl_Up-external_gene_name

Genes (580): AAMDC, AASS, ABCA8, ABCC8, ABCF2, ABHD4, ACADL, ACCS, ACOX1, ACTA2, ACTC1, ADAT2, ADCK1, ADGRG1, ADGRG6, ADISSP, AGMAT, AGTRAP, AHSA1, AIFM1, AIMP2, AKR1A1, AKR1C1, AKR1C2, AKR1C3, ALDH3A1, ALG14, ALG6, AMTN, ANAPC13, ANKEF1, ANKRD18A, AP1M2, AP4B1, APOBEC3B, APOL6, ARHGAP33, ARL14EP, ARL2BP, ARMCX1, ARMCX2, ARMCX4, ARMCX6, ARSG, ARV1, ASF1A, ATF5, ATF7IP2, ATOH8, ATOX1, ATP23, ATP5MC1, ATP5MC3, ATP5MK, AURKA, B3GALNT1, BAG2, BAK1, BAMBI, BCAS4, BCS1L, BEX3, BLMH, BLVRA, BMF, BOLA3, BOP1, BST2, C13orf46, C1QTNF6, C5AR2, CACNB2, CAMKK1, CAND2, CASP10, CASP6, CASP9, CC2D2A, CCDC69, CCNB1, CCND3, CDC20, CDC25C, CDX2, CENPW, CEP41, CFP, CHAC2, CHORDC1, CHSY3, CKS2, CLYBL, CNDP2, COA7, COMMD8, COQ3, COX14, COX17, COX6C, COXFA4, CPNE3, CPT1A, CRISPLD1, CRISPLD2, CROT, CRYAB, CRYZ, CSF1, CTSL, CTU2, CUX2, CXXC4, CYB561, CYP24A1, CYP26B1, CYP4F11, CYP4F12, CYP4F3, CYP4V2, DAGLA, DBF4B, DCAF13, DCLK2, DDI2, DDX60, DHDDS, DHRS11, DHRS4, DHRS4L2, DHRSX, DHX29, DHX58, DIO2, DIS3L, DLG2, DLGAP5, DLX1, DLX2, DLX6, DMAC1, DMAC2L, DNAH17, DNAJC12, DNAJC19, DNMT3B, DNPH1, DOK7, DOLK, DSTN, DTD2, DTX3L, DUSP2, EEF2KMT, EGFLAM, EHHADH, EIF2AK4, EIF2B3, EIF5A2, ELAC2, ELMO3, ELOVL4, ENC1, ENG, ENGASE, ENO3, EPDR1, EPHX1, ERCC2, ERH, ETFRF1, ETNPPL, EXOC6, FABP7, FAH, FAHD2A, FAIM, FAM171B, FAM241B, FARS2, FBXO30, FBXW10, FBXW10B, FDX1, FECH, FH, FKBP5, FKBP7, FOXO4, FUOM, G6PD, GALM, GALT, GAPT, GAS7, GATA2, GBP1, GCLM, GEMIN5, GLB1L, GLUL, GMFB, GNPDA1, GPATCH4, GPCPD1, GPD1L, GPR183, GPR63, GSR, GSTA4, GSTK1, GSTM4, GTF2H2, GTF2H2C, GTF3C6, GYG1, HABP4, HECW1, HEMK2, HERC6, HGH1, HINT2, HMGB3, HMGN2, HMGN3, HMGN5, HMX3, HOXB4, HOXB6, HPDL, HSD17B10, HSPA1B, HSPA8, HSPB8, HSPBAP1, HSPE1, HSPH1, HUNK, HYKK, ID1, ID2, ID3, IDH1, IFI44, IFIH1, IFIT1, IFIT2, IFIT3, IFIT5, IFT38, IFT57, IL6R, INSL4, ISOC2, ITGAE, ITSN1, IVD, JAK2, JAKMIP3, JHY, KATNBL1, KAZALD1, KCNG1, KCNH5, KCNIP3, KGD4, KIAA0586, KIF20A, KLHDC8B, KLHL1, KLHL13, KLHL27, KRT7, KRT86, LAMTOR2, LAP3, LGALS9, LGSN, LIG3, LIMK2, LNP1, LRRC8B, LRRN2, LSM10, LSM2, LSM5, LTB4R, LTV1, LXN, MAMLD1, MAOA, MAOB, MAP2K6, MBNL3, MCOLN2, ME2, MECR, METAP1D, MFSD1, MICOS13, MIIP, MIPOL1, MLKL, MLLT11, MLXIPL, MON1A, MPV17L2, MRAS, MRC1, MRPL15, MRPL24, MRPL4, MRPL9, MRPS18C, MSTO1, MSX1, MSX2, MTARC1, MTARC2, MTFMT, MTG1, MTMR10, MVK, MX1, MYLK, MYLK3, MYOCD, MYPN, NAE1, NAP1L5, NAPRT, NDFIP1, NDUFAF1, NDUFAF2, NDUFAF4, NDUFB2, NDUFB3, NDUFB6, NDUFS5, NDUFS6, NEK10, NEU3, NEXN, NFATC2, NHP2, NINJ2, NIPAL2, NLRX1, NME2, NOC4L, NOL6, NOP10, NOPCHAP1, NPM3, NQO1, NQO2, NRDE2, NSMCE4A, NUDT16, NXPE3, NXT2, OAF, OASL, ODC1, OPLAH, OSBPL5, OSGIN1, OTOG, OTUD6B, PAPLN, PAX6, PCDH11X, PCDHGC3, PDX1, PEX1, PIF1, PIGX, PILRB, PINX1, PIR, PKDCC, PKIG, PLA2G4A, PLCL1, PLEKHA6, PLEKHA7, PLK1, PMP22, PNO1, PODNL1, POFUT3, POLR1H, POLR2F, POLR2L, POP1, POR, PPARG, PPIP5K2, PPM1K, PRDX6, PRKCB, PRMT3, PRMT7, PROCR, PSEN2, PSMA3, PTTG1, PWWP3A, PYCR3, PYURF, PZP, QDPR, QRICH2, QRSL1, RAB11FIP2, RAB3C, RABEPK, RAD52, RAPGEF3, RARRES1, RBM19, RBM45, RBM47, RDX, RGCC, RGS3, RHBDF2, RHOV, RIDA, RIGI, RNASEH1, RNF14, RNFT1, RPL26L1, RPL39L, RPP40, RPUSD2, RRP12, RRP9, RRS1, RSAD1, RUMY2, RXYLT1, RYR3, SACM1L, SAMD11, SAMHD1, SCAMP3, SCFD2, SCLY, SDSL, SELENBP1, SELENOM, SEMA6D, SERINC5, SERTM1, SETD9, SETDB2, SEZ6, SFXN2, SFXN4, SGSH, SLC10A7, SLC16A14, SLC25A16, SLC25A20, SLC25A35, SLC26A11, SLC26A2, SLC35B1, SLC35D1, SLC35G1, SLC36A1, SLC37A2, SLC38A6, SLC39A11, SLC43A2, SLC48A1, SLC5A6, SLC66A3, SLC9A9, SLC9B2, SLIRP, SMAD6, SMPD3, SMPDL3A, SNAPC5, SNCG, SNPH, SNRPF, SNRPG, SOAT1, SOD1, SORD, SOX18, SP6, SPATC1L, SPHK1, SPINK5, SPR, SQSTM1, SRRM4, SRXN1, STARD8, STK33, STOML1, STOX2, SUOX, SYNPO2, TAMM41, TANGO2, TANGO6, TAOK3, TAP1, TAP2, TBC1D30, TDRKH, TGM1, THEM4, TIMM10, TIPE1, TLR3, TLX3, TM4SF1, TMEM126A, TMEM126B, TMEM138, TMEM160, TMEM192, TMEM37, TMEM62, TMT1A, TMT1B, TNFRSF11B, TNRC6C, TOE1, TOMM40L, TOR3A, TRIM14, TRIM22, TROAP, TRPC4, TRPM6, TSEN2, TSPAN17, TSPAN33, TSPAN4, TSPYL4, TTC12, TTC27, TUBB2A, UBA7, UNC5D, UQCR10, UROD, USH1C, USP2, USP46, UTP15, UTP20, VAMP8, VARS1, VPS35L, WDR12, WDR4, WDR5B, YAE1, ZBED1, ZFAND4, ZNF18, ZNF235, ZNF30, ZNF326, ZNF423, ZNF441, ZNF600, ZNF618, ZNF641, ZNF771, ZNHIT6, ZSCAN31
Column: 44319_2025_651_MOESM3_ESM.xlsx-Hpx_Cntrl_Down-ensembl_gene_id

Paper: PMC12852801 (part 1 of 11)
